Gene lists read by software from the paper's tables and supplementary files (Rummagene). Names were converted to human gene symbols, whatever the organism studied; row order is not kept.

Genes (1950): AASDHPPT, ABCA3, ABCA5, ABCB9, ABCC10, ABCD2, ABCF1, ABHD10, ABHD13, ABHD18, ABR, ABT1, ACAD11, ACADSB, ACBD3, ACBD4, ACIN1, ACOT11, ACTR10, ACTR1A, ADA, ADAMTSL3, ADCY4, ADGRG1, ADGRL3, ADGRV1, ADH5, ADO, ADORA2A, ADRA2C, AFF1, AFG2A, AGAP1, AGAP2, AGAP4, AGAP6, AGRN, AHDC1, AHNAK2, AIMP1, AJM1, AKAIN1, AKAP13, AKAP19, AKR7A3, ALDH1B1, ALDOA, ALG1L2, ALKBH8, ALYREF, AMDHD1, AMIGO1, AMMECR1L, AMN1, AMZ1, ANAPC7, ANGEL2, ANGPTL4, ANK3, ANKDD1A, ANKEF1, ANKH, ANKHD1, ANKHD1-EIF4EBP3, ANKRD11, ANKRD13B, ANKRD18A, ANKRD18B, ANKRD39, ANKRD46, ANKRD53, ANKS1B, ANO4, ANXA2R, ANXA4, ANXA6, AP1G2, AP4M1, AP5B1, APCDD1L, APEH, APIP, APOBEC3G, APOBEC4, APOD, APPL1, AQP4, ARF1, ARHGAP1, ARHGAP12, ARHGAP19, ARHGAP39, ARHGEF12, ARID1A, ARID2, ARIH1, ARL17A, ARL17B, ARL2, ARL5B, ARLN, ARMCX1, ARMCX2, ARMH3, ARNT2, ARRB1, ARRDC1, ASB14, ASB8, ASIC3, ASPRV1, ASXL1, ASXL2, ATAD1, ATAD2, ATAD5, ATF6B, ATG12, ATG3, ATG7, ATL1, ATL3, ATN1, ATP5F1A, ATP5ME, ATP5MG, ATP5MJ, ATP5MK, ATP5PD, ATP5PO, ATP6AP2, ATP6V0B, ATP6V0C, ATP6V1B2, ATP6V1E1, ATP6V1F, ATP8B2, ATP9B, ATRAID, ATRIP, ATXN1L, ATXN2, ATXN2L, ATXN7, ATXN7L1, ATXN7L2, B3GALT4, B3GNT2, B3GNT5, B3GNT8, B4GAT1, BACE1, BAG4, BAG6, BAHD1, BAIAP2, BBIP1, BCAP31, BCAS2, BCL2, BCL9L, BCLAF3, BCO2, BCR, BEAN1, BEND6, BEX2, BEX3, BGN, BHLHE22, BKGD, BLCAP, BLOC1S1, BLOC1S4, BMERB1, BMP1, BMP8A, BMPR2, BPGM, BPTF, BRAF, BRD10, BRD2, BRD4, BRF1, BROX, BRSK2, BSN, C11orf68, C12orf57, C14orf180, C15orf61, C15orf62, C16orf54, C1GALT1C1, C1QBP, C22orf39, C2CD3, C2orf72, C2orf92, C3orf49, C3orf70, C4orf36, C5orf15, C6orf132, C6orf47, C8orf33, C8orf58, C8orf82, CAB39, CABLES2, CACNA1A, CACNA1B, CACNA2D3, CALCOCO2, CALD1, CALM2, CAMK2N2, CAMTA1, CAPN2, CASKIN1, CASP9, CATSPER2, CAVIN1, CBFA2T3, CBR4, CBX2, CBX6, CC2D1A, CCDC120, CCDC138, CCDC160, CCDC186, CCDC190, CCDC30, CCDC43, CCDC57, CCDC66, CCDC71L, CCDC91, CCDC92, CCHCR1, CCK, CCNE2, CCPG1, CCR5, CCT2, CCT8, CD109, CD164, CDAN1, CDC50A, CDK12, CDK5R1, CDKL2, CEBPZOS, CELA2A, CEND1, CENPC, CENPX, CEP120, CEP15, CEP170, CEP20, CEP295, CEP43, CEP57, CEP72, CEP95, CEPT1, CERS5, CES3, CES4A, CETN2, CFAP119, CFAP210, CFAP251, CFAP44, CFAP54, CFAP65, CFAP99, CGGBP1, CGN, CHCHD7, CHD9, CHIC1, CHID1, CHMP1B, CHRNB1, CHUK, CIAO2B, CIMAP3, CIPC, CISD2, CIZ1, CKAP4, CKAP5, CKB, CLASP2, CLCF1, CLDN6, CLDN9, CLEC2L, CLIC1, CLIC4, CLK3, CLTB, CLVS1, CMTM3, CNKSR2, CNNM4, CNOT6L, CNOT7, CNST, CNTF, COA3, COA6, COA7, COG1, COG5, COG7, COL4A3, COL5A2, COMMD8, COPB1, COPB2, COPG2, COPRS, COPS2, COPS3, COPS4, COPS5, COPS7A, COPS7B, COPS8, COPS9, COQ10B, CORO1B, COX11, COX4I1, COX5A, COX5B, COX6B1, COX6C, COX7A2, COX7A2L, COX7B, COX8A, COXFA4, CPAMD8, CPNE4, CPSF4L, CPT1B, CR1, CRB1, CRCP, CREBRF, CREBZF, CREG1, CRIP3, CRK, CRLF3, CRYL1, CRYZL1, CSNK1E, CSPG4, CSTF3, CTIF, CTNNBIP1, CUL4B, CUL5, CUTC, CWC22, CXCL17, CXXC5, CYB5A, CYC1, CYCS, CYP2R1, CYP3A4, CZIB, DAB1, DAPK1, DAXX, DCAF12L2, DCAF5, DCAF6, DCBLD1, DCTN1, DCTN5, DCTPP1, DCUN1D2, DDX28, DDX42, DDX51, DENND1A, DENND2B, DENND4A, DENND4B, DENND4C, DENND5B, DENND6A, DHFR2, DHX16, DHX36, DHX9, DIP2A, DIRAS2, DIS3L2, DMPK, DMRTA1, DMTF1, DMWD, DMXL1, DNAAF5, DNAI3, DNAJB14, DNAJC13, DNAJC18, DNAJC22, DNAJC24, DNAJC9, DNLZ, DNMT1, DOLK, DOLPP1, DPP10, DPYD, DRC3, DRD5, DROSHA, DSTN, DTD1, DUSP11, DUSP7, DUSP8, DYNLT3, DZIP3, EBLN2, EBP, ECI2, EEF1AKMT3, EEF1B2, EEF1G, EEF2, EFCAB13, EFHD2, EFL1, EHF, EI24, EID1, EID3, EIF2A, EIF2S1, EIF3C, EIF3G, EIF3K, EIF3M, EIF4A2, EIF5B, ELAPOR2, ELAVL3, ELFN1, ELK4, ELMOD2, ELOC, ELOVL2, ELP2, EMC3, EMC4, EMC7, EME2, EML6, EMP2, EMSY, ENDOG, ENDOV, ENGASE, ENOPH1, ENSA, ENTPD8, ENY2, EP400, EPB41, EPCIP, EPHA5, EPM2AIP1, EPRS1, EPS15L1, ERAP1, ERCC3, ERCC5, ERCC6, ERCC6L, ERCC6L2, ERVH48-1, ERVW-1, ESR2, ESRRA, ETFRF1, ETV5, EVA1C, EVL, EWSR1, EXD3, EXOC2, EXOG, EXOSC10, EYS, FAAP100, FADD, FAHD1, FAM110C, FAM120AOS, FAM133A, FAM149B1, FAM161A, FAM186B, FAM187A, FAM193A, FAM193B, FAM216A, FAM217B, FAM220A, FAM222B, FAM227B, FAM228A, FAM228B, FAM229A, FAM229B, FAM86B1, FAM8A1, FANCA, FANCM, FAR1, FASTKD2, FASTKD5, FAXDC2, FBF1, FBLL1, FBRS, FBXL16, FBXL17, FBXL18, FBXL2, FBXO21, FBXO22, FBXO25, FBXO34, FBXO45, FBXW12, FCHO2, FER1L5, FES, FHIP2B, FHOD1, FICD, FITM2, FKBP11, FKBP2, FLCN, FMN2, FMO5, FNBP1, FNDC10, FNIP1, FNTB, FOCAD, FOLR2, FOXK1, FPR1, FPR2, FPR3, FRMPD3, FSBP, FSIP2, FUNDC2, FUT4, FUT7, FYCO1, FZD4, G3BP2, GABRB2, GAK, GALK2, GALNS, GALNT9, GANC, GAP43, GARNL3, GATAD2B, GATD1, GATD3, GBF1, GCA, GCC2, GDAP1, GDPD1, GET3, GET4, GGCX, GGTA1, GHITM, GIGYF1, GJB5, GLCE, GLDN, GLIS1, GLIS2, GLO1, GLOD4, GLRX5, GLUD2, GMFB, GNAI1, GNE, GNG2, GNRH2, GOLGA8N, GOLGA8S, GON7, GP1BA, GPAA1, GPER1, GPR156, GPR158, GPR162, GPR171, GPR82, GPR87, GPRASP1, GPRASP2, GPSM3, GPT2, GPX4, GRAP, GREP1, GRIK5, GRIN3A, GRM1, GRM6, GRPEL2, GRSF1, GSAP, GSE1, GSTA4, GSTK1, GTF2F2, GTF2H5, GUK1, GUSB, GVQW3, H1-10, H2AZ1, H4C11, H4C16, H4C3, HAAO, HAUS2, HAUS3, HCFC1, HDAC8, HDDC3, HDGF, HDGFL2, HDGFL3, HECTD4, HELZ, HEPN1, HES4, HEXA, HFM1, HGS, HID1, HIGD1A, HINFP, HINT1, HIPK4, HK1, HK3, HLA-A, HLA-DRA, HMBS, HMG20A, HMGB1, HNRNPDL, HNRNPF, HNRNPK, HNRNPUL1, HOMER1, HPCAL4, HPS3, HROB, HS2ST1, HS3ST5, HS6ST2, HSBP1L1, HSD11B2, HSPA13, HSPA14, HSPA4, HTRA1, HYI, HYLS1, ICE1, IDH2, IER3IP1, IFI27, IFIT5, IFITM2, IFNAR2-IL10RB, IFNE, IFNLR1, IFT54, IGFLR1, IGHMBP2, IGIP, IL16, IL18BP, IL3RA, IL6ST, ILRUN, INAFM1, INIP, INPP5B, INSM1, INSYN2B, INTS1, INTS11, INTS3, INTU, IPMK, IPO9, IQCB1, IQCC, IQCJ, IQSEC2, IRAK1, IRAK1BP1, IRAK4, ISCA1, ITFG2, ITGB1, ITPRIPL2, ITSN1, ITSN2, JMJD1C, JMJD7-PLA2G4B, JPH3, JPT1, JRK, JRKL, KANSL1L, KATNAL2, KATNB1, KBTBD12, KBTBD2, KBTBD3, KBTBD6, KCNC1, KCNIP4, KCNJ10, KCTD4, KCTD7, KCTD8, KDM2A, KDM4B, KEL, KIAA0040, KIAA0232, KIAA0408, KIAA1143, KIAA1328, KIAA1614, KIDINS220, KIF24, KIF3A, KIF4B, KIFBP, KLC1, KLHDC1, KLHDC3, KLHL27, KLHL28, KLHL29, KLHL3, KLHL8, KLHL9, KMT2B, KNDC1, KNTC1, KPNA5, KRT10, KRTCAP3, KSR2, KYAT1, L1CAM, L1TD1, L3HYPDH, L3MBTL1, LACC1, LAMTOR4, LARP7, LATS1, LAYN, LBR, LCA5L, LCNL1, LCOR, LDLRAP1, LEAP2, LEMD3, LENG8, LETM2, LGI4, LIG4, LILRA6, LIMD2, LIN52, LIN7A, LIN9, LITAF, LMBRD1, LMBRD2, LMLN, LMNB2, LMNTD2, LMTK1, LMTK3, LOC122539214, LOC124900286, LPCAT4, LPP, LRBA, LRCH2, LRCH3, LRFN1, LRFN3, LRP1, LRP11, LRRC37A3, LRRC37B, LRRC3B, LRRC58, LRRC8C, LRRD1, LRRN3, LRRTM2, LSM11, LSM3, LSM4, LSM8, LTBP3, LTC4S, LTN1, LYNX1, LYPLA1, LYRM9, LYSMD1, LYSMD2, LYSMD3, MACIR, MAF1, MAFF, MAGED1, MAGEH1, MAGI2, MAML1, MAN1A2, MAN1B1, MAN2A2, MANEAL, MAP2K5, MAP7D2, MAPK12, MAPK8IP1, MAPK8IP3, MAPT, MARCHF6, MAU2, MBD4, MBD5, MBD6, MC1R, MCCD1, MCFD2, MCRIP1, MDM4, MDP1, MEA1, MEAF6, MED6, MED8, METTL26, MFAP5, MFF, MFN1, MFSD12, MFSD8, MGRN1, MIA, MICAL3, MICALL2, MICOS13, MIER1, MIER2, MIF, MIGA1, MITD1, MKKS, MLLT11, MLST8, MLXIP, MMAB, MMADHC, MMP19, MMP24OS, MMUT, MOAP1, MOB3A, MOCS2, MORC4, MORF4L1, MORF4L2, MOV10, MPHOSPH8, MREG, MRFAP1L1, MRGPRF, MRGPRX3, MROH1, MRPL33, MRPL35, MRPL36, MRPL41, MRPL42, MRPL46, MRPL57, MRPS16, MRPS7, MRPS9, MRTFB, MSRA, MSS51, MST1, MTDH, MTERF3, MTLN, MTMR12, MTOR, MTRES1, MTX3, MYADM, MYL12B, MYL5, MYLK4, MYO15B, MYO5A, MYO6, MYT1, MYT1L, N4BP2L2, NAA30, NAA50, NAB1, NABP2, NADSYN1, NAE1, NANP, NAP1L3, NAPEPLD, NAPSA, NARS1, NAT8, NBDY, NBPF20, NCBP1, NCKIPSD, NCOA7, NCOR1, NCOR2, NCR3LG1, NDUFA1, NDUFA11, NDUFA2, NDUFA5, NDUFA6, NDUFA8, NDUFAF3, NDUFAF4, NDUFB1, NDUFB10, NDUFB3, NDUFB5, NDUFB9, NDUFC2, NDUFS3, NDUFS4, NDUFS6, NECAP2, NEDD8, NEIL2, NEK10, NEK5, NEK7, NELFA, NENF, NEU1, NEUROD2, NEUROG2, NF2, NFASC, NFIA, NFIC, NFRKB, NFXL1, NGRN, NHLH2, NHLRC3, NHP2, NICOL1, NIPAL4, NIPSNAP3A, NKAPD1, NKIRAS1, NLGN2, NME6, NME7, NMNAT3, NMT2, NOC2L, NOL4L, NOL7, NOM1, NOVA2, NPIPA7, NPIPB11, NPIPB2, NPIPB4, NPIPB5, NPM1, NPY2R, NR2C2, NRAS, NSA2, NSD3, NSG2, NSMCE3, NSUN6, NSUN7, NT5DC1, NTPCR, NTRK3, NTSR2, NUDT13, NUDT16, NUDT21, NUDT5, NUMB, NUP35, NUTM2G, NXF1, NXPH2, OAF, OBI1, OLA1, OLIG1, OMP, OPA1, OR52I1, OR52W1, OR6V1, ORC3, ORC5, ORMDL1, OSCAR, OTUB1, OTUD7A, OTULIN, P2RY12, P2RY14, PACRGL, PACS1, PAFAH1B2, PAIP1, PAK1IP1, PAPOLB, PARM1, PARP15, PATE4, PAXBP1, PCCA, PCDHA2, PCDHGA12, PCDHGA5, PCDHGA8, PCDHGA9, PCDHGB3, PCDHGB7, PCF11, PCGF5, PCMT1, PCMTD1, PCNX3, PCP4, PCYT1A, PCYT2, PDCL, PDE6A, PDHB, PDIA6, PDIK1L, PDSS1, PDZD9, PDZK1, PEAR1, PELI1, PELP1, PER1, PEX19, PFAS, PFDN5, PGA5, PGAM1, PGBD4, PGPEP1L, PHACTR4, PHC3, PHF19, PHF3, PHF8, PHIP, PHYHIP, PHYKPL, PIGA, PIGF, PIGG, PIGK, PIK3AP1, PIK3CD, PIP4K2C, PISD, PJA2, PJVK, PKDREJ, PKNOX2, PLA2G6, PLA2R1, PLAG1, PLAGL2, PLBD2, PLCL2, PLEKHB2, PLEKHM3, PLGLB1, PLRG1, PLSCR3, PLXNA3, PLXNB2, PLXNB3, PM20D2, PNMA3, PNMA5, PODXL2, POGK, POGZ, POLG2, POLL, POLM, POLR1D, POLR2K, POLR2M, POM121, POP7, POU2AF3, POU5F2, PPA1, PPDPF, PPHLN1, PPIA, PPIB, PPID, PPIP5K1, PPIP5K2, PPP1CA, PPP1CC, PPP1R2, PPP1R3E, PPP2R1B, PPP2R2A, PPP2R2D, PPP3R1, PPP4R2, PPP6R1, PPT1, PRC1, PRCC, PRDM15, PRDX2, PREPL, PRIMA1, PRKACB, PRKAR1B, PRKCD, PRKDC, PRKN, PRKX, PRNP, PROS1, PRPF3, PRPF39, PRPF8, PRR12, PRR19, PRR22, PRR29, PRR36, PRRC2A, PRRT3, PSAP, PSENEN, PSG11, PSG4, PSG9, PSIP1, PSMA5, PSMB6, PSMB7, PSMC2, PSMD2, PSMG4, PTBP2, PTCHD4, PTGDR, PTGES2, PTK7, PTMA, PTPN2, PTPRD, PTPRT, PTRH1, PTTG1IP, PUF60, PUS1, PUS10, PXDC1, RAB11A, RAB11B, RAB12, RAB33A, RAB39A, RAB39B, RAB4A, RAB6A, RABGAP1L, RABL2A, RAD54B, RAD54L2, RAD9A, RAG1, RALB, RALYL, RAN, RAP1GDS1, RAP2A, RARS2, RASA2, RASA3, RASEF, RBAK, RBBP4, RBFOX3, RBM14, RBM26, RBM34, RC3H1, RCHY1, RCN2, RDH16, RDH5, REEP5, RELL2, RELN, REPS2, RESF1, RFK, RFWD3, RFX1, RFX7, RGL4, RGS7BP, RHD, RHOF, RIC3, RICTOR, RIMKLB, RING1, RLIG1, RLIM, RMND5B, RNF103, RNF128, RNF133, RNF207, RNF34, RNF44, RNF5, RNF6, RNPC3, RORB, RP9, RPA3, RPE, RPL10A, RPL11, RPL13, RPL13A, RPL14, RPL17, RPL23, RPL26, RPL27, RPL30, RPL35, RPL36AL, RPL37A, RPL4, RPL41, RPL5, RPL7, RPL7A, RPLP2, RPN1, RPN2, RPP21, RPRD2, RPS11, RPS12, RPS15A, RPS24, RPS27A, RPS3A, RPS6, RPS6KA3, RPS6KA4, RPS6KC1, RPS8, RPS9, RPSA, RRM1, RSL24D1, RTEL1, RTL10, RTL8A, RUBCN, RUFY1, RUFY2, RWDD1, RYR3, S100A10, S1PR2, S1PR3, SAC3D1, SACM1L, SAE1, SAFB2, SAMD4B, SAMTOR, SARAF, SBDS, SBF2, SCAF8, SCAND3, SCARB2, SCCPDH, SCFD2, SCIMP, SCN3B, SCOC, SCRN1, SCUBE2, SCUBE3, SDE2, SDHB, SEC11C, SEC16A, SEC22A, SEC61G, SELENOF, SELENOT, SELENOW, SEMA4A, SEMA4B, SENP2, SENP8, SEPTIN2, SEPTIN6, SERINC4, SERINC5, SERP2, SERPINA3, SERTAD2, SETD1B, SETD2, SETD3, SETD4, SETD5, SF3B5, SF3B6, SFT2D2, SGMS1, SGSH, SGTB, SH2B1, SH3BGR, SH3BGRL2, SHANK3, SHARPIN, SHISA9, SHKBP1, SHOC1, SIDT2, SIMC1, SIN3A, SIN3B, SKA2, SKIC3, SLC16A13, SLC16A14, SLC16A3, SLC16A9, SLC19A1, SLC22A14, SLC22A23, SLC22A5, SLC23A3, SLC25A32, SLC25A37, SLC25A4, SLC25A46, SLC25A6, SLC26A2, SLC26A8, SLC29A4, SLC2A11, SLC30A6, SLC30A7, SLC31A1, SLC34A2, SLC35A5, SLC35B2, SLC3A1, SLC48A1, SLC4A5, SLC6A9, SLC8A1, SLC9A4, SLC9A6, SLFNL1, SLX4, SMAD3, SMARCA4, SMARCAL1, SMARCC1, SMCO3, SMG1, SMG8, SMIM12, SMIM13, SMIM15, SMIM26, SMIM30, SMIM5, SMKR1, SMURF1, SNAI1, SNAPC4, SNAPC5, SNCG, SNED1, SNRNP25, SNRPD1, SNRPF, SNX17, SNX2, SOCS5, SON, SORBS3, SOX13, SP1, SP2, SPACDR, SPATA1, SPATA31C1, SPDYE1, SPDYE12, SPDYE5, SPINT2, SPIRE1, SPIRE2, SRA1, SRC, SREK1, SRGAP1, SRGAP2B, SRGAP3, SRL, SRP9, SRRM1, SRRM2, SRRM3, SRRM4, SRRM5, SRSF10, SSBP2, ST3GAL2, ST8SIA6, STAC3, STAT2, STK31, STK38L, STMN3, STRADA, STX12, STX16, STX6, STXBP6, SUCLA2, SUCLG1, SUGT1, SUMO1, SUN1, SUPT3H, SUPT6H, SURF2, SUZ12, SV2A, SV2B, SVOP, SYBU, SYCP3, SYT3, SYT9, SYVN1, SZT2, TACC2, TAF4, TAF8, TAGLN3, TANC2, TANGO2, TAOK1, TAPBP, TARS3, TAS2R30, TAS2R40, TASOR, TAT, TATDN1, TAX1BP3, TBC1D24, TBC1D8, TBC1D8B, TBCD, TC2N, TCEA1, TCEA2, TCEA3, TCEAL1, TCEAL3, TCEAL8, TCF7L2, TCP10L, TCTN1, TEDC1, TERF1, TET3, TEX10, TEX26, TGFBR2, TGIF1, TGM2, THAP12, THAP2, THAP5, THAP9, THEM4, THOC7, THUMPD2, TIAM2, TIMM10, TIMM22, TIPE3, TKT, TLCD1, TLCD3B, TLN1, TLR1, TM2D1, TM6SF1, TM9SF2, TMA7, TMC2, TMC3, TMED3, TMED6, TMEM106A, TMEM120B, TMEM123, TMEM125, TMEM126B, TMEM158, TMEM167A, TMEM169, TMEM18, TMEM183A, TMEM184C, TMEM185B, TMEM196, TMEM212, TMEM229B, TMEM233, TMEM234, TMEM237, TMEM240, TMEM266, TMEM273, TMEM45A, TMEM63A, TMEM63B, TMEM70, TMEM74, TMEM94, TMF1, TMSB4X, TMTC3, TMX2, TNFAIP2, TNFRSF10D, TNRC18, TNXB, TOM1L2, TOMM5, TOMM7, TONSL, TOP6BL, TOPORS, TOR1AIP1, TP53I11, TP53INP1, TPBGL, TPI1, TPM3, TPRG1L, TRA2A, TRAF6, TRAPPC12, TRAPPC6B, TRAPPC9, TRDN, TRIM11, TRIM33, TRIM46, TRIM66, TRIQK, TRMT112, TRMT2B, TRMT44, TRMT61B, TRNP1, TRPC1, TRRAP, TSC2, TSEN2, TSLIG1, TSN, TSPAN3, TSPAN5, TSPYL6, TSSC4, TSSK3, TSSK4, TTBK1, TTC21B, TTC4, TTLL3, TUBB3, TUFM, TUG1, TUSC1, TWF1, TXLNB, TXN, TXNDC15, TXNDC5, TYW3, U2AF1, U2SURP, UBA52, UBAP1L, UBAP2L, UBB, UBE2G1, UBE2G2, UBE2Q2, UBE2V1, UBE2Z, UBE4B, UBL5, UBN2, UBTD1, UBXN2B, UCKL1, UCP3, UGP2, UGT8, UHMK1, ULK1, UMODL1, UPF2, UQCC4, UQCR10, UQCRB, UQCRFS1, UQCRH, UQCRQ, UROD, USF3, USP1, USP17L17, USP24, USP25, USP34, USP4, USP42, USP49, USP53, USP7, UTP11, UTP14A, UTP14C, UTS2R, UVRAG, UVSSA, VAC14, VAMP2, VAMP5, VARS1, VASN, VBP1, VCPIP1, VDAC1, VIL1, VIRMA, VMA12, VPS26C, VPS37C, VPS39, VPS54, VPS72, VSNL1, VWC2L, WASHC3, WBP4, WDR33, WDR5, WDR53, WDR73, WDR82, WDR93, WDSUB1, WNK2, WSCD1, WWP2, XKR6, XPA, XPNPEP3, XRRA1, XTBD1, YEATS2, YEATS4, YES1, YIPF5, YOD1, YPEL5, YRDC, YWHAB, YWHAQ, YWHAZ, YY2, ZBED11, ZBED5, ZBTB10, ZBTB12, ZBTB26, ZBTB39, ZBTB40, ZBTB6, ZBTB7A, ZBTB7C, ZBTB9, ZC3H11D, ZC3H4, ZDHHC13, ZDHHC21, ZFAND3, ZFHX2, ZFP1, ZFP2, ZFPM2, ZFYVE28, ZKSCAN8, ZMAT2, ZMIZ1, ZMYM4, ZMYM5, ZMYM6, ZNF121, ZNF138, ZNF146, ZNF148, ZNF154, ZNF160, ZNF169, ZNF17, ZNF189, ZNF197, ZNF208, ZNF223, ZNF226, ZNF227, ZNF235, ZNF24, ZNF248, ZNF25, ZNF250, ZNF253, ZNF254, ZNF267, ZNF277, ZNF28, ZNF284, ZNF292, ZNF296, ZNF316, ZNF318, ZNF32, ZNF324B, ZNF333, ZNF335, ZNF33A, ZNF33B, ZNF345, ZNF346, ZNF347, ZNF35, ZNF354A, ZNF354C, ZNF383, ZNF384, ZNF396, ZNF397, ZNF407, ZNF415, ZNF417, ZNF43, ZNF432, ZNF438, ZNF440, ZNF454, ZNF461, ZNF468, ZNF469, ZNF48, ZNF480, ZNF483, ZNF485, ZNF487, ZNF493, ZNF502, ZNF511, ZNF517, ZNF518A, ZNF518B, ZNF525, ZNF543, ZNF546, ZNF548, ZNF550, ZNF551, ZNF552, ZNF563, ZNF564, ZNF566, ZNF568, ZNF569, ZNF575, ZNF583, ZNF587, ZNF592, ZNF605, ZNF611, ZNF615, ZNF621, ZNF623, ZNF624, ZNF649, ZNF654, ZNF655, ZNF66, ZNF660, ZNF665, ZNF696, ZNF7, ZNF70, ZNF703, ZNF708, ZNF721, ZNF750, ZNF75D, ZNF766, ZNF768, ZNF776, ZNF778, ZNF780B, ZNF783, ZNF784, ZNF785, ZNF789, ZNF791, ZNF814, ZNF830, ZNF841, ZNF844, ZNF846, ZNF865, ZNF892, ZNG1C, ZNG1F, ZNRF1, ZRANB2, ZSCAN1, ZSCAN21, ZSCAN22, ZSCAN26, ZSWIM8, ZSWIM9, ZXDB, ZYG11B, ZYX
Column: 13104_2018_3594_MOESM2_ESM.xlsx-OutASD1C-Unnamed_75
Caption: This data is part of a large RNA-Seq repository on post-mortem human brain tissue (**3**)  Additional file 2. The constructed networks from the Parikshak et al. dataset [19]

Genes (1826): AASDHPPT, ABAT, ABCA5, ABCA9, ABCB10, ABCB9, ABCC1, ABCF3, ABHD10, ABHD13, ABHD16A, ABRA, ABRACL, ACAD9, ACADSB, ACBD3, ACSL3, ACSS1, ACTL7A, ACTL7B, ACTR10, ADA, ADAM20, ADAMTSL3, ADCY9, ADGRG1, ADIRF, ADORA2A, AFDN, AFMID, AFTPH, AGAP3, AGAP5, AGL, AGTPBP1, AHCYL2, AHDC1, AHNAK2, AIMP1, AJM1, AKAIN1, AKAP13, AKT1S1, AKTIP, ALPK2, ALYREF, AMER1, AMIGO1, AMT, AMY2B, ANAPC1, ANGEL2, ANK3, ANKFY1, ANKLE1, ANKRD11, ANKRD13B, ANKRD13D, ANKRD23, ANKRD36B, ANKRD36C, ANKRD45, ANKRD49, ANKRD61, ANKS3, ANKS4B, ANKZF1, ANPEP, ANTXR1, ANXA2, AP1G2, AP2A2, AP5B1, APBB1, APBB2, APEH, APOBEC4, APOD, APPL1, ARHGAP12, ARHGAP30, ARHGAP35, ARHGAP42, ARID2, ARID5B, ARIH1, ARL17B, ARL2, ARL4C, ARL5B, ARLN, ARMC1, ARMCX1, ARPIN, ARV1, AS3MT, ASB13, ASB6, ASB7, ASF1A, ASPSCR1, ASRGL1, ASXL2, ATAD1, ATAD5, ATF6B, ATF7, ATF7IP2, ATG12, ATG9A, ATL3, ATM, ATOH8, ATOX1, ATP2A1, ATP5F1A, ATP5MC1, ATP5MC3, ATP5ME, ATP5MF, ATP5PD, ATP5PO, ATP6AP2, ATP6V0B, ATP6V1B2, ATP6V1G2, ATP7A, ATP9B, ATPAF2, ATR, ATXN2L, ATXN7L1, ATXN7L3B, AUTS2, B3GALNT1, B3GLCT, B3GNT5, B4GAT1, BAG3, BAZ2B, BBIP1, BBS1, BCAS2, BCL2, BEX1, BEX5, BKGD, BLOC1S1, BLOC1S2, BLOC1S5, BMERB1, BMI1, BMP1, BMP8A, BNIP3, BOK, BOLA3, BORCS6, BPGM, BPTF, BRD2, BRD4, BRINP2, BRK1, BTBD17, BTG3, BUB3, C11orf96, C12orf75, C16orf96, C17orf113, C18orf54, C1R, C1S, C1orf74, C20orf96, C22orf39, C2CD3, C2orf72, C3orf70, C3orf80, C4orf54, C6orf47, C6orf89, C8orf33, C8orf58, C8orf76, C8orf88, C9orf72, CA10, CA8, CAB39, CABCOCO1, CACNA1A, CACNA1B, CACNA1D, CACNA2D4, CALCOCO2, CALM2, CAMK2D, CAMK2N1, CAMK2N2, CAMTA2, CAP1, CAPN12, CAPN7, CAPZA2, CARF, CARM1, CARNMT1, CASC3, CASKIN2, CASP9, CATSPER2, CBR4, CBX4, CBX6, CCDC106, CCDC112, CCDC120, CCDC138, CCDC14, CCDC154, CCDC175, CCDC177, CCDC180, CCDC183, CCDC186, CCDC190, CCDC191, CCDC30, CCDC38, CCDC43, CCDC57, CCDC69, CCDC7, CCK, CCM2, CCNF, CCNJL, CCR10, CCS, CCT6A, CCZ1B, CD109, CD14, CD300LF, CD55, CDC123, CDC42BPA, CDC42EP4, CDC50A, CDCA3, CDH5, CDK10, CDK12, CDO1, CDS1, CEBPZOS, CELA2A, CELF1, CELF5, CENATAC, CENPC, CENPX, CEP43, CEP95, CERKL, CERS5, CES3, CES4A, CFAP251, CFAP43, CFAP54, CFI, CFL1, CGN, CHAD, CHAF1A, CHCHD1, CHCHD4, CHD7, CHD9, CHEK1, CHIC1, CHLSN, CHP1, CHSY1, CHURC1, CIAO2B, CIMAP1C, CISD2, CIZ1, CKB, CLCF1, CLIC4, CLMN, CLOCK, CLTB, CMPK1, CNNM2, CNNM3, CNOT9, CNPY1, CNST, CNTD1, CNTF, CNTN2, CNTROB, COA3, COA5, COA7, COG1, COG5, COG7, COL11A2, COL6A6, COMMD3-BMI1, COPB2, COPRS, COPS2, COPS5, COX16, COX18, COX4I1, COX6B1, COX6C, COX7A2, COX7A2L, COX8A, CPSF4, CPSF4L, CPSF7, CPTP, CR1, CRBN, CREBL2, CREBRF, CRIP3, CRLF3, CRPPA, CRTC1, CRTC2, CRTC3, CSNK1E, CSNK1G1, CTC1, CTNNA3, CTNNBIP1, CTRB2, CTSL, CTXN1, CUEDC1, CUL4B, CWC22, CXCL17, CXCR6, CXXC5, CYC1, CYCS, CYSLTR1, CYSLTR2, CZIB, DAB1, DACT1, DAD1, DAND5, DCAF16, DCAF6, DCP1B, DCPH1, DCTPP1, DCUN1D2, DDX28, DDX46, DENND10, DENND2B, DENND4A, DENND5B, DENND6A, DFFB, DGAT1, DGKE, DHFR2, DHRS13, DHRS3, DHRSX, DHTKD1, DHX16, DIO2, DIP2A, DIP2C, DIRAS1, DIS3L, DIS3L2, DLAT, DLC1, DLL1, DMAC1, DMPK, DMWD, DNAAF10, DNAAF5, DNAJB14, DNAJB9, DNAJC18, DNAJC19, DNAJC9, DNASE1, DNHD1, DNMT1, DOK6, DOK7, DOLK, DONSON, DPCD, DPH7, DPP10, DPYD, DRAP1, DRC3, DRG1, DSTN, DTD1, DUSP7, DUSP8, DUT, DZIP3, EAPP, ECHS1, ECT2, EDEM3, EEF1AKMT3, EFCAB12, EFCAB13, EFCAB7, EFR3A, EHBP1L1, EI24, EID1, EIF2S1, EIF4A2, EIF4E1B, EIF4E3, EIF4ENIF1, ELP2, ELP5, EMC3, EML4, EMP2, EMSY, EN2, ENAH, ENDOD1, ENGASE, ENKD1, ENOPH1, ENOX2, ENSA, ENTPD5, ENTPD8, ENTREP3, EP400, EPM2AIP1, ERCC6, ERCC6L, ERI2, ERI3, ERV3-1, ERVW-1, ESR2, ESRRA, ETFRF1, ETS2, EVA1C, EXD3, EXOC3, EXOG, EXOSC9, EZHIP, FABP5, FAIM, FAM13A, FAM149B1, FAM163B, FAM168B, FAM171B, FAM174C, FAM186A, FAM204A, FAM217B, FAM222B, FAM228A, FAM234A, FAM241B, FAM3C, FAM43A, FAM8A1, FANCA, FANCB, FANK1, FAR1, FASTKD1, FAU, FBH1, FBLL1, FBXL18, FBXL5, FBXO22, FBXO38, FBXO4, FBXO45, FCHO2, FEN1, FES, FEZ2, FGF17, FGFRL1, FHOD1, FIGN, FIS1, FIZ1, FJX1, FKBP11, FKBP2, FLII, FMN1, FNBP1, FNDC10, FNDC9, FNIP1, FOXK1, FOXN2, FOXO1, FOXRED1, FPGT, FRMPD4, FRRS1L, FSIP2, FTO, FUCA1, FUNDC2, FUT2, FXR2, FYB2, FZD9, G3BP2, GABRA6, GABRG2, GAD1, GADD45GIP1, GALNS, GALNT1, GAN, GAP43, GARIN6, GARNL3, GARRE1, GAS2L1, GCC2, GEM, GEMIN4, GET4, GFM2, GFPT1, GGCX, GHITM, GIGYF1, GJA4, GLB1L, GLDN, GLI4, GLIS2, GMPS, GNAI1, GNE, GNG2, GOLGA1, GOLGA6L7, GOLGB1, GOT1, GPATCH3, GPATCH4, GPATCH8, GPC5, GPD1L, GPHA2, GPN1, GPR148, GPR155, GPR160, GPR22, GPR34, GPR85, GPRASP2, GPRC5C, GPS1, GPT, GPX4, GREB1, GREP1, GRIA4, GRIN1, GRPEL2, GSAP, GSTK1, GSTM2, GTF2A1, GTF2B, GTPBP2, GTPBP6, GTPBP8, GXYLT1, H2AZ1, HACD2, HARS1, HAUS2, HAUS3, HAX1, HCLS1, HCN1, HDGFL3, HECTD2, HECTD4, HEG1, HEMK2, HEPN1, HERC4, HEXA, HIBCH, HIGD1A, HINFP, HINT1, HINT2, HIPK4, HLA-A, HLA-DPA1, HLA-DRA, HLA-E, HMGCLL1, HNRNPUL1, HOOK3, HPGD, HPR, HPS6, HRAS, HRH1, HROB, HS2ST1, HSBP1, HSPA13, HSPA14, HSPA4, HSPA4L, HTR2B, HTT, ID4, IDH2, IER3IP1, IFIT1, IFIT5, IFT70A, IGIP, IHO1, IL10RB, IL16, IL17RA, IL18BP, IL1RAP, IL1RAPL2, IL6R, IL7R, ILF2, ILKAP, ILRUN, IMP3, INF2, INPP5F, INSM1, INTS1, INTS11, INTS5, IQCJ, IQSEC1, IRAK1, IRAK1BP1, IRF7, ISCA1, ISCA2, ISCU, ITFG2, ITGB1, ITGB3, ITGB7, ITM2B, ITSN1, IZUMO1, JMJD1C, JMJD7, JPT1, JRKL, JTB, JUP, KANSL1L, KANSL2, KANTR, KAZN, KBTBD4, KBTBD6, KBTBD7, KCNE4, KCNJ11, KCNK3, KCNQ5, KCTD6, KCTD8, KDM2A, KDM4B, KIAA0232, KIAA0408, KIAA1191, KIAA1586, KIAA1958, KIAA2012, KIF13B, KIF19, KIF27, KIF4B, KIF5B, KIF6, KLHL10, KLHL11, KLHL17, KLHL28, KLHL3, KLHL34, KMT2B, KMT2D, KPNA2, KPNA5, KRABD2, KRABD3, KRT222, KRTCAP3, KSR2, L1CAM, L3MBTL1, LACC1, LAGE3, LAMA5, LAMTOR2, LAMTOR5, LARP7, LCOR, LDB1, LDHA, LDHAL6A, LEAP2, LENEP, LENG8, LEO1, LETM1, LETM2, LIME1, LIN9, LINC02798, LINGO4, LMBRD2, LMNB2, LMTK2, LMTK3, LNPK, LOC124900286, LOC124900467, LPA, LPCAT3, LPGAT1, LPP, LRATD2, LRBA, LRCH3, LRPPRC, LRRC3B, LRRC55, LRRC57, LRRC58, LRRC66, LRRC73, LRRN1, LSM10, LSM4, LTAP1, LUM, LY6G5C, LYG2, LYSMD3, MAB21L3, MACIR, MACROD2, MAD2L1, MAD2L1BP, MAGEE1, MAGEH1, MAGI2, MALT1, MAML1, MAN1C1, MAN2A2, MANEA, MAP2K5, MAP3K11, MAP3K19, MAP3K7, MAP7D2, MAPK8IP3, MAPT, MARCHF6, MARVELD1, MB21D2, MBLAC2, MBTPS1, MCF2L, MCFD2, MCMBP, MCMDC2, MCU, MDM4, MEA1, MEAK7, MECP2, MED25, MED26, MED7, MEGF10, METTL18, METTL2B, METTL3, MEX3A, MEX3B, MFF, MFN1, MFSD12, MICAL3, MICOS13, MICU3, MIER1, MIF, MINK1, MIPOL1, MITD1, MKRN2OS, MLANA, MLLT11, MLXIP, MMADHC, MME, MMS19, MOAP1, MON1A, MORC3, MORC4, MORF4L1, MORF4L2, MORN2, MPHOSPH6, MPHOSPH8, MPP1, MPP3, MREG, MRPL13, MRPL20, MRPL21, MRPL35, MRPL42, MRPL44, MRPL47, MRPL50, MRPL52, MRPL54, MRPL57, MRPS14, MRPS17, MRPS26, MRPS28, MRPS5, MRPS9, MRTFA, MS4A4E, MSANTD1, MSMP, MSRA, MSS51, MST1, MSTO1, MTBP, MTCH1, MTDH, MTF1, MTF2, MTHFD2L, MTRFR, MTX2, MUC1, MUC12, MUC15, MUC4, MUC6, MXD3, MYADM, MYCBP, MYD88, MYO18A, MYO6, MYOG, MYSM1, MYT1, MYT1L, N4BP2L2, NAA30, NAA60, NAA80, NAB2, NACA, NACAD, NAF1, NAGA, NANP, NAP1L3, NAPB, NAPEPLD, NAPG, NAPSA, NAT10, NBPF20, NCBP1, NCOR1, NCOR2, NDOR1, NDST2, NDUFA1, NDUFA11, NDUFA2, NDUFA5, NDUFA8, NDUFAF1, NDUFAF4, NDUFB11, NDUFB3, NDUFB5, NDUFB9, NDUFC2, NDUFS7, NDUFV1, NDUFV2, NEDD8, NEK4, NEK9, NELFA, NEU1, NEURL4, NFASC, NFATC2IP, NFIC, NFKBIL1, NFRKB, NFU1, NICOL1, NIPAL4, NIPBL, NKAIN2, NLGN2, NLGN4Y, NME1, NME2, NME9, NOL6, NOL7, NOL8, NOLC1, NONO, NOS1AP, NOSTRIN, NPEPPS, NPFF, NPIPA1, NPIPA7, NPIPB2, NPIPB4, NPIPB5, NPM1, NPRL3, NPTXR, NPY1R, NR1D1, NR2F6, NRAS, NRBP2, NRG3, NRIP3, NRXN1, NSD1, NSUN7, NT5C3B, NTM, NTSR2, NUDT16, NUDT21, NUDT5, NUMB, NUTM1, NUTM2G, OBI1, OGG1, OLR1, OPCML, OPLAH, ORC5, ORMDL1, OTUD3, OTUD4, OVCA2, P2RY11, PACS1, PACS2, PAIP1, PAOX, PAPOLB, PAPSS1, PAPSS2, PAQR4, PARK7, PARL, PARP15, PASK, PAXBP1, PBOV1, PBX2, PCBP2, PCCA, PCDH18, PCDH9, PCDHA8, PCDHGA1, PCDHGA10, PCDHGA4, PCDHGA7, PCDHGB4, PCDHGB6, PCGF5, PCMT1, PCMTD1, PCNX3, PCSK7, PDIK1L, PDLIM7, PDXK, PDXP, PEG10, PEG3, PET117, PGAM1, PGP, PHC3, PHF19, PHF6, PHIP, PIANP, PIGG, PIGZ, PIK3R4, PINK1, PIP5K1C, PJA1, PLA2G6, PLCE1, PLEC, PLEKHA6, PLEKHM1, PLIN5, PLRG1, PLSCR1, PLXNA4, PLXNB2, PNMA5, PNRC2, PODN, PODNL1, POFUT4, POGZ, POLD4, POLE3, POLG2, POLR2K, POM121, POMZP3, POP7, PPCS, PPFIA3, PPFIA4, PPIA, PPIAL4G, PPIB, PPIC, PPIL1, PPIL4, PPIL6, PPP1CA, PPP1CB, PPP1CC, PPP1R2, PPP1R3B, PPP1R8, PPP3CA, PPP3R2, PPP4R2, PPT1, PPT2, PRC1, PRDM2, PRDX2, PRDX3, PRKAA2, PRKAR1A, PRKD3, PRMT9, PRNP, PROB1, PROC, PROS1, PROSER3, PRPF39, PRPF40A, PRPS1, PRR12, PRR3, PRRC2A, PRRT1, PRRT2, PRRT3, PRSS27, PRSS51, PSAP, PSG2, PSG6, PSIP1, PSMB6, PSMC2, PSMD12, PSMD13, PSMD4, PSMG3, PSTK, PTDSS1, PTMA, PTPRM, PTS, PTTG1IP, PUS1, PWP2, PYM1, R3HDM4, RAB6A, RAB8B, RABL2A, RABL3, RACK1, RAD54L2, RAET1E, RAF1, RAI1, RALGAPB, RAMAC, RAN, RANBP10, RANBP6, RASA3, RBAK, RBCK1, RBFOX3, RBM14, RBM19, RBM33, RBM39, RBM4B, RBMXL1, RBPJ, RC3H1, RCAN1, RCBTB1, RCC2, RCE1, RDH16, REC8, RELA, RELL2, REPIN1, RFK, RFT1, RFWD3, RFX1, RGL4, RGPD4, RHBDD1, RHOBTB3, RIC3, RICTOR, RIN1, RIOX2, RLBP1, RMP64, RNASEH1, RNASEK, RNF103, RNF123, RNF146, RNF148, RNF149, RNF169, RNF187, RNF213, RNF214, RNF222, RNF34, RNF41, RNF44, RNF5, RNF6, RNLS, RNPS1, ROMO1, RPE, RPF2, RPGR, RPL10A, RPL13, RPL13A, RPL15, RPL23, RPL24, RPL26, RPL27A, RPL32, RPL35, RPL37, RPL37A, RPL4, RPL41, RPL7A, RPL8, RPN1, RPP25, RPS10-NUDT3, RPS12, RPS15A, RPS27, RPS27A, RPS3, RPS3A, RPS6, RPS6KA3, RPS6KC1, RPS9, RPTOR, RRH, RRP1B, RSBN1L, RTL10, RTP5, RUNX1, RXFP1, RXRA, S100A1, S100A10, S100A13, S1PR5, SAAL1, SACM1L, SAE1, SAMD10, SAMD14, SAMD4B, SAP18, SASS6, SAV1, SAXO4, SBF2, SBNO1, SCAF4, SCAND3, SCCPDH, SCOC, SCRIB, SCUBE2, SCUBE3, SCYL1, SDAD1, SDHAF1, SDHD, SEC11C, SEC14L1, SECISBP2, SELENOM, SELENOT, SELENOW, SEMA4B, SEMA4D, SEMA6C, SENP2, SEPTIN5, SEPTIN9, SERINC1, SERPINA3, SETD1B, SETD2, SETD5, SF1, SF3B6, SFI1, SFMBT1, SFT2D1, SFT2D2, SGCE, SH2B1, SH3BGRL2, SH3RF2, SHANK3, SHISA5, SHISA9, SHPK, SHPRH, SHROOM1, SHTN1, SIAH1, SIAH2, SIDT2, SIMC1, SIN3B, SIPA1L3, SIVA1, SKI, SKIC3, SLAMF8, SLC16A14, SLC18A2, SLC22A14, SLC22A23, SLC22A4, SLC22A5, SLC24A5, SLC25A22, SLC25A27, SLC25A30, SLC25A36, SLC25A4, SLC25A41, SLC25A46, SLC25A6, SLC30A1, SLC30A10, SLC30A5, SLC35A4, SLC35A5, SLC35E2B, SLC35F6, SLC35G6, SLC38A10, SLC39A6, SLC48A1, SLC4A10, SLC4A1AP, SLC4A5, SLC6A8, SLC71A1, SLC71A2, SLC8A1, SLC9A4, SLC9A5, SLC9A6, SLCO3A1, SLFN5, SLFNL1, SLIRP, SLTM, SLX4, SMAD2, SMARCA4, SMARCAD1, SMARCAL1, SMC5, SMC6, SMG1, SMG7, SMIM10, SMIM13, SMIM45, SMOC1, SMU1, SMYD4, SNAI3, SNAPC4, SNAPC5, SNED1, SNRK, SNRPB, SNRPD1, SNX2, SOCS4, SOCS5, SOD1, SORBS3, SOSTDC1, SP1, SPAAR, SPATA31G1, SPATS2, SPCS3, SPDYE3, SPIB, SPIN2A, SPINK9, SPIRE2, SPNS1, SPOCK3, SPRN, SPRYD3, SPTBN2, SPTSSA, SREBF2, SREK1IP1, SRFBP1, SRGAP1, SRGAP2B, SRGAP3, SRL, SRP68, SRP9, SRRM2, SRRM3, SRRM4, SRSF10, SSC5D, SSH2, SSR2, SSR4, SSTR2, ST8SIA3, STARD5, STARD8, STARD9, STMN2, STX3, STX8, SUCLA2, SULT1A2, SULT1A3, SULT1C4, SUMO1, SUMO4, SUN1, SUPT3H, SURF4, SURF6, SUV39H2, SUZ12, SVEP1, SVIP, SYBU, SYCP3, SYNCRIP, SYNGAP1, SYNM, SYVN1, SZT2, TAC4, TACC2, TAF1, TAF13, TAGLN3, TAL1, TALDO1, TANGO2, TAOK3, TARS3, TAS2R30, TAS2R40, TAX1BP3, TBC1D10B, TBC1D10C, TBC1D14, TBC1D16, TBC1D2B, TBC1D8B, TBC1D9B, TBKBP1, TBPL2, TCEAL1, TCEAL8, TECPR2, TEDC1, TENT4A, TENT5B, TERF2IP, TGM2, TGS1, THAP1, THAP11, THAP4, THAP5, THAP6, THUMPD2, TIAL1, TIFA, TIGD1, TIGD2, TIMM10, TIMM17A, TIMM17B, TIMM22, TIPRL, TIRAP, TLK1, TLK2, TLR2, TLR9, TM9SF2, TMC2, TMCO1, TMEFF1, TMEM106A, TMEM120B, TMEM126A, TMEM158, TMEM161B, TMEM167B, TMEM179, TMEM18, TMEM183A, TMEM184B, TMEM201, TMEM212, TMEM215, TMEM222, TMEM231, TMEM233, TMEM240, TMEM26, TMEM39A, TMEM45A, TMEM52B, TMEM59, TMEM65, TMEM67, TMEM68, TMF1, TMPRSS12, TMSB4X, TNFRSF25, TNIP1, TNRC18, TOB2, TOMM6, TOPORS, TOR4A, TPGS1, TPI1, TPRG1L, TRA2A, TRAPPC11, TRAPPC2L, TRAPPC5, TRAPPC6B, TRIAP1, TRIM11, TRMT10B, TRMT112, TRMT44, TRMT9B, TRPC1, TRRAP, TRUB2, TSC1, TSHR, TSLIG3B, TSNAX, TSPAN3, TSPAN5, TSPYL1, TSSC4, TSSK4, TTC21B, TTC23L, TTLL13, TUBB, TUBB2A, TUBB4B, TUFM, TUG1, TUNAR, TUSC1, TUT4, TXN, TYW1, TYW3, U2SURP, UBAP1L, UBAP2L, UBB, UBE2G1, UBE2N, UBE2Q2, UBE2V1, UBE3B, UBE4B, UBL3, UBN1, UBN2, UBXN11, UBXN2B, UBXN4, UCHL1, UCKL1, UCP3, UFC1, ULK1, ULK4, UNC13B, UNC45A, UQCC6, UQCR10, UQCRB, USF3, USP1, USP24, USP38, USP49, USPL1, UTP11, UTP14C, UVRAG, VAMP2, VANGL2, VARS2, VBP1, VCPIP1, VKORC1L1, VN1R1, VPS25, VPS26C, VPS36, VPS37B, VPS72, VPS8, VWC2, WASF2, WDFY2, WDHD1, WDPCP, WDR33, WDR41, WDR5, WDR73, WDR89, WDR93, WDTC1, WNK2, XKR4, XKR6, XKR9, XPO6, XPOT, YIF1B, YIPF6, YPEL5, YWHAB, ZBED11, ZBED5, ZBED6, ZBED8, ZBTB18, ZBTB22, ZBTB38, ZBTB39, ZBTB6, ZBTB7C, ZC3H11D, ZC3H12C, ZC3H12D, ZC3H18, ZC3H4, ZC3H7A, ZCCHC9, ZDBF2, ZDHHC16, ZDHHC22, ZEB1, ZFC3H1, ZFP3, ZFP41, ZFP91, ZFYVE28, ZFYVE9, ZIC5, ZKSCAN5, ZKSCAN8, ZMAT2, ZMIZ2, ZMYM4, ZNF10, ZNF146, ZNF148, ZNF154, ZNF157, ZNF17, ZNF180, ZNF182, ZNF185, ZNF197, ZNF219, ZNF223, ZNF224, ZNF232, ZNF239, ZNF24, ZNF248, ZNF250, ZNF254, ZNF256, ZNF273, ZNF283, ZNF287, ZNF292, ZNF30, ZNF318, ZNF333, ZNF334, ZNF33A, ZNF33B, ZNF341, ZNF345, ZNF347, ZNF350, ZNF354B, ZNF362, ZNF384, ZNF398, ZNF407, ZNF428, ZNF43, ZNF431, ZNF432, ZNF438, ZNF44, ZNF445, ZNF449, ZNF468, ZNF469, ZNF471, ZNF480, ZNF487, ZNF493, ZNF502, ZNF512B, ZNF518B, ZNF521, ZNF525, ZNF528, ZNF529, ZNF543, ZNF550, ZNF552, ZNF562, ZNF563, ZNF564, ZNF566, ZNF569, ZNF571, ZNF572, ZNF573, ZNF579, ZNF585A, ZNF587B, ZNF589, ZNF592, ZNF594, ZNF605, ZNF606, ZNF615, ZNF622, ZNF639, ZNF649, ZNF652, ZNF655, ZNF66, ZNF662, ZNF664, ZNF675, ZNF678, ZNF680, ZNF687, ZNF69, ZNF70, ZNF701, ZNF711, ZNF721, ZNF766, ZNF770, ZNF782, ZNF784, ZNF785, ZNF789, ZNF79, ZNF792, ZNF799, ZNF804B, ZNF808, ZNF814, ZNF83, ZNF841, ZNF844, ZNF846, ZNG1E, ZRANB2, ZSCAN1, ZSCAN21, ZYG11B, ZYX
Column: 13104_2018_3594_MOESM2_ESM.xlsx-OutASD1C-Unnamed_77
Caption: This data is part of a large RNA-Seq repository on post-mortem human brain tissue (**3**)  Additional file 2. The constructed networks from the Parikshak et al. dataset [19]

Paper: PMC6050725 (part 6 of 8)
